Source: Rummagene, which extracts columns of genes from supplementary tables. Genes are given as human symbols even where the study used another organism, and not in the table's order.

Genes (68): ABCF2, ACACB, ADRM1, AGL, AIMP2, ALDH2, AP1B1, AP2A1, AP2A2, APIP, ARIH1, ARPC1A, ASRGL1, ATP2A1, CACNG1, CCT2, CCT3, CCT4, CDC42, CISD2, COBL, CORO1B, CSNK1A1, DARS1, DCTN4, DDX21, DLD, EIF3A, EIF3C, EIF3D, EIF3G, EIF4E3, EPRS1, FKBP4, GFM2, GLS, GSK3A, GSTK1, GYS1, HADHA, HK1, HNRNPA1, HSP90AA1, HSPD1, IDH3G, IPO5, LASP1, MCCC1, MPPED1, MRPL44, MRPL50, MYH10, MYH14, MYL6, NAA50, PBXIP1, PHKA1, PPP2CB, PPP2R5E, PSMA5, PSMC1, PSMC2, PSMD1, PSMD2, PTRH2, RPL35A, RPN1, TSN
Column: EPH-9999-0-s001.xlsx-Supplementary_table_3-ProteinA

Genes (68): AHCYL1, AP2A1, AP2A2, AP2M1, ARPC2, CCT3, CCT4, CCT5, CORO6, CUL1, EIF3C, EIF3D, EIF3G, EIF3M, FHL3, GSK3A, GSN, HADHB, HK2, HMGCL, HSP90AA1, HSPD1, IARS1, IDH3G, LDHD, LGALS3, MPPED1, MRPL50, MRPS17, MYL6, MYO18A, NCKIPSD, NFS1, PACSIN3, PBXIP1, PCBP1, PHKA1, PPP2R5E, PRUNE1, PSMC1, PSMC2, PSMD1, PSMD2, PSMD6, PSMG1, PTER, PYGB, RDH14, RPL13A, RPL27A, RPL35A, RPS2, SAMHD1, SCCPDH, SEC31B, SOD1, STIP1, SYNCRIP, TBC1D4, TF, TLN1, TPP2, TRIM72, TSNAX, TUFM, UBA3, VKORC1L1, ZFPL1
Column: EPH-9999-0-s001.xlsx-Supplementary_table_3-ProteinB

Paper: PMC13394150
